Paper: PMC12391923
Gene lists read by software from the paper's tables and supplementary files (Rummagene). Names were converted to human gene symbols, whatever the organism studied; row order is not kept.

Column: Table1.docx-0-Symbol
Genes (13): PPT1, MRPL12, JAGN1, PRTN3, GNAI2, TBC1D24, LRSAM1, H2AC21, TSTD1, CAB39L, NCAPH, DPY19L3, SNX15

Column: Table1.docx-1-Symbol
Genes (31): EIF4G3, UQCRQ, MBNL1, SELP, CYB5R3, NDUFV2, TM9SF2, RBM3, TANGO2, CARD8, MMRN1, PLS3, SF3B6, EIF3K, EMB, AMDHD2, CSNK2B, SNRPA, DNPH1, PPP1R3D, CDK11B, SLC3A2, LRP10, CTTN, SPARC, RALA, RBMXL1, MLKL, VIPAS39, TRPV2, THUMPD1

Column: Table1.docx-2-Symbol
Genes (11): GGH, PIN1, WNT7A, RPL31, ADGRE2, IDH3A, FOLR3, MYH11, RPS20, VTN, ASRGL1

Column: Table1.docx-4-Symbol
Genes (37): MYADM, USP25, GNG5, C7orf25, SMARCD2, HAPLN1, RPL34, IFRD1, TRIOBP, SRSF10, RPS29, ALPL, CEACAM1, RPL9, MIF, TPT1, PIP4K2C, ABRACL, C16orf54, DAGLB, SEH1L, ALG1, CST7, NPL, TUBA1C, RAB33A, TPP1, IFITM1, TBC1D8, SUMO2, INTS5, TLR1, SH3BGRL3, PPIH, CUTA, SDF2L1, PDHA1

Column: Table1.docx-6-Symbol
Genes (27): FTH1, TOR2A, CD74, NCAPG, MTX2, TSEN34, SSH3, LANCL2, AAK1, SDR39U1, INTS1, CPD, SLC35A5, RTCA, THAP11, IFI30, EED, PTP4A2, SNX14, ABCB7, ITGB3, SLC39A11, BCL7C, XPOT, SRSF6, PABPN1, UBL5

Column: Table1.docx-7-Symbol
Genes (15): H2BC13, WDR11, CDC42, CYB561D2, RETN, TTR, ANTXR2, RWDD1, MBOAT7, SP110, SIGLEC14, CRNKL1, SPPL2A, EPX, OLAH

Column: Table1.docx-8-Symbol
Genes (50): DHX36, EXOC6, BLVRB, TNFAIP6, GHITM, RNASE3, DNAJC1, EML3, ISG15, SSH2, ALG1, MIA3, CERS2, BAZ1B, CBX1, NDUFA2, IFIT2, SMARCD2, WDFY4, NIPBL, RUSF1, XPO6, TNFAIP8, GDAP2, CLC, PITPNM1, SIGLEC9, EIF2B3, PRG3, DHCR7, DENR, PRPF38B, TBC1D23, PMPCA, SH2D3C, WTAP, JAML, PCNP, MX1, SEC13, PDP1, HMGA1, MRPS17, VPS36, ERGIC1, HIBADH, HDDC2, CLEC12A, AASDHPPT, PAF1

Column: Table1.docx-9-Symbol
Genes (28): TMEM120A, PPP1R12C, TBC1D24, TAOK1, CD101, ORM2, ECE1, APOB, APOA2, OXR1, SULT1A1, ANP32B, IL6R, ALB, DDX3Y, GIGYF2, APOA1, FLNC, APP, SEC62, PAK1, LETM1, MAVS, UBE4A, ATP2B1, VIRMA, TF, MME

Column: Table1.docx-10-Symbol
Genes (32): COPS8, EXOC8, CD200R1, SYMPK, GNB1, ATG16L2, RBL2, CAP2, UBE2L3, SVIP, IGSF6, BCL10, PLP2, PDCD4, TGOLN2, IFIT3, UGCG, RPS5, TMBIM1, RASSF3, CACNA1G, CRYL1, CRISP3, DEFA1, NDE1, H1-4, CAMP, LST1, SSR4, PRG2, LACTB2, GSTM2

Column: Table1.docx-12-Symbol
Genes (5): DDX3Y, MME, SULT1A1, ORM2, OXR1

Column: Table1.docx-13-Symbol
Genes (8): TGOLN2, IFIT3, PRG2, SVIP, CD200R1, PPP2CA, BCL10, LST1

Column: Table4.docx-0-Name
Genes (59): TTR, FTH1, TF, MIF, APP, GSTM2, ORM2, PRTN3, RNASE3, BLVRB, PRG2, MBOAT7, PDHA1, HAPLN1, CD74, PPP2CA, EED, PAK1, MME, NDUFV2, PMPCA, TLR1, FLNC, H2AC21, PPT1, EXOC8, FGG, IDH3A, DDX3Y, EPX, MIA3, CACNA1G, VTN, HIBADH, DAGLB, CYB5R3, ASRGL1, UGCG, GNB1, UBE4A, CDC42, SP110, PPIH, BAZ1B, LRSAM1, SPPL2A, RALA, ATP2B1, ALPL, ALB, ALG1, TPP1, PDP1, TSPO, DHCR7, TRPV2, FPR1, NDUFA2, TAOK1

Column: Table4.docx-1-Hub
Genes (45): TPP1, BAZ1B, UGCG, PRG2, EED, BLVRB, MIF, PDP1, PMPCA, CACNA1G, FPR1, ATP2B1, CDC42, TF, DHCR7, HIBADH, ALB, CD74, RNASE3, VTN, ALPL, TSPO, FLNC, PDHA1, PAK1, TRPV2, APP, PRTN3, TLR1, FTH1, RALA, ORM2, GNB1, PPP2CA, TTR, NDUFV2, DDX3Y, FGG, IDH3A, PPT1, CYB5R3, H2AC21, MME, GSTM2, NDUFA2
